Gene lists read by software from the paper's tables and supplementary files (Rummagene). Names were converted to human gene symbols, whatever the organism studied; row order is not kept.

Genes (14): APP, ATP1A2, CHL1, CNP, DMBX1, DNM1, KALRN, NR4A2, NTSR1, PARK7, PREX2, SEZ6L, SNCG, TSC1
Column: MEC-31-4949-s002.docx-2-Gene
Caption: sites (n = 4–12 individuals per location) representing two populations (Figure 1 and Table **S1**)  Tables S1–S3  Click here for additional data file

Paper: PMC9804778
